Paper: PMC10630515
Source: Rummagene, which extracts columns of genes from supplementary tables. Genes are given as human symbols even where the study used another organism, and not in the table's order.

Column: 41598_2023_Article_46763.nxml--Unnamed_0
Caption: (AUC), sensitivity, and specificity figures for each cohort. The average AUC was 0.8121 ± 0.059**3**  Univariate analyses showing the ability of urinary biomarkers to discriminate between two cerebrovascular diseases or between a disease and the controlTIMP-4MMP-13TIMP-1HB-EGFEGFAngiopoietin-1MMP-3
Genes (11): EGF, HGF, MMP13, MMP2, MMP3, MMP9, PIGF, TIMP1, TIMP3, TIMP4, VEGFA

Column: 41598_2023_Article_46763.nxml--Analyte
Genes (5): EGF, MMP13, MMP3, TIMP1, TIMP4
